Paper: PMC12174339 (part 3 of 4)
Gene lists read by software from the paper's tables and supplementary files (Rummagene). Names were converted to human gene symbols, whatever the organism studied; row order is not kept.

Column: 41467_2025_60857_MOESM4_ESM.xlsx-lumen_p62_proxitome_trisomy3-HGNC_gene_names_proxitome; 41467_2025_60857_MOESM4_ESM.xlsx-lumen_p62_proxitome_tetrasomy5-HGNC_gene_names_proxitome
Genes (1403): GDI1 XRCC6 OGT GSTK1 SLC25A10 VAPA ERBIN MAN1A1 ELOVL5 UBA5 GEMIN4 SPCS2 GPC1 RPS19 CAV2 HCCS TRIM72 HP1BP3 GART CD2AP PPM1G FN3KRP RPL30 SKP1 NHSL3 RAB3D NCAPH BAIAP2L1 COPG1 DOCK9 PPP2R5E YWHAQ FLNA TYMS NEDD4L PURA PGRMC2 HADHB DAGLB ATP6AP2 DPYSL3 SLC25A6 RPIA PRPF19 GPAA1 TXNDC5 DDX24 INSR FKBP5 CTTN G3BP2 OLA1 ACOX1 RAC2 PDP1 STX7 IMMT MAP2K2 LRRFIP1 APOB EPCAM UBE2D2 STK39 EPB41 LONP1 PPP2R2A TMEM43 PPP1CB SLC7A5 FTH1 BECN1 LAP3 PYGL CARM1 NUDC NOTCH1 NCOA4 RAN PPIB EIF3A EZR PABPC4 APRT CAST LRCH3 PGAM5 ELAVL1 SEC23IP RHOBTB3 LGALS8 VASP ATG7 SQSTM1 NAP1L1 PSMA2 CDC37 FAM91A1 FDFT1 YWHAE TK1 MYO6 STT3B LRRC47 RHEB PPP3R1 HMGB2 NUB1 RNPS1 RECQL NAMPT TRIP6 TALDO1 SUGT1 MAGT1 UBE2O SMC2 PES1 PLCD3 THOP1 RAB18 DIS3 RANGAP1 UNC45A PDIA4 FXR1 CDC27 GCN1 ASS1 TCF25 GYS1 AP3D1 FSCN1 NOSIP CMBL GSK3B GANAB GNL3 TMPO PLOD1 SH2D4A ALDH18A1 CAPRIN1 EIF4H PC CYFIP1 PALLD PPP1R12A IDH3A MYO1B TSLIG3A KDELR1 CDC42 CAPN2 SNX9 RPS29 STEAP2 PARP1 BLVRA ESD LARS1 TMEM161A THOC2 WARS1 TAGLN2 VPS26A MTHFD2 CASK RPS27L ACAT1 NUDCD1 TSG101 TELO2 EIF3D MRPL16 KPNB1 GNB2 CYC1 ATP5MG TOR1AIP2 NME1 ERGIC2 GNPDA1 TPT1 PSMD12 TRIM28 EIF3K XPO7 EIF4G1 STXBP2 RUFY1 TM9SF3 EEF1A2 LSM14A CCDC50 SH3BP4 ERGIC1 EIF3I AP3M1 ATP11A SPRY4 ACO2 EPHA2 TBC1D10A ADH5 MRPL43 RAB3B MYO1D PPP6C ACSL4 PRMT3 GAR1 PDCD6 HNRNPF PRPS1 CEP55 TMEM87A CLTC PRKACB PPP1CA EHHADH GFPT1 SRM EDC4 RAB9A PSMC6 DOCK5 UBE3C CTNNA1 MRPS2 DSG2 ADAM9 SERPINB5 EIF4B PSAT1 DYNC1H1 CD63 ILF2 ARFIP1 LGALS1 RAB38 SCAMP3 LYAR MCM6 RAB6A AMPD2 GTPBP4 ALDH1A3 ESYT2 VDAC1 RPN2 DDX20 LETMD1 PIK3R4 SEPTIN9 PSMD7 RAP2C TTC1 SLC25A1 ATAD3A CBL KIF11 CAPZB CCT3 MAP2K3 PDXDC1 TBC1D10B CAP1 CTNND1 NFKB1 LSS AGPAT5 SRRM1 HLA-A RSL1D1 CTNNAL1 SERPINB1 MYH9 GEMIN5 ACVR1 IARS1 EXOC5 DCK MELTF APEH CD151 BZW2 CYP51A1 TRAP1 SEC23A GLUL TBCB DNAJC13 LLGL2 AFDN RPS17 RAB10 RCN1 ATP5F1B ELP1 G3BP1 CPD SDCBP HSPA4 CDK5 NEK9 XRN2 ARL6IP4 GTF3C3 PSMA4 SCPEP1 AARS1 GPRC5A SUB1 LARP1 CD44 PIGK HSPA9 PTPN1 PFKP PLS3 HMOX2 NFKB2 GET3 RAB7A ATP2B1 PATJ LDLR HYOU1 PPID HNRNPU CSNK1G3 MRPL47 CCPG1 SEPTIN11 CDC50A ABCC4 TRA2A STRAP DDOST USP14 TNFRSF10A TRIM21 PRKCA TLN1 ACTR1A GMPS LUC7L2 GAN RPL38 SLC20A1 SNRPD1 PLD2 KHDRBS1 CNN3 GIT1 P4HA2 VPS18 TBCE GSTP1 MGST1 EWSR1 SPTLC1 PCMT1 LPCAT1 PLXNB2 APIP GABARAPL2 YTHDF2 ATIC CKAP4 PDCD5 TRIP12 YWHAH CTSZ SLC38A1 RAB1A MRPL44 EIF5 MRPS5 GPHN CSNK1G2 CLINT1 RHOF PLCD1 SEC24A LMAN2L ZYX ERRFI1 DHX15 YWHAB ERGIC3 PKP2 XPNPEP1 COPS4 SCARB1 MAP1B IGF2BP2 DDX1 PREP MCM4 CCDC6 MFN2 TUFM SLC7A11 SHMT1 MET TPI1 PGD MAGEB2 GDI2 KHSRP MARCKSL1 GLG1 CSNK2A2 ARHGAP18 EIF2A RELA HNRNPR TBC1D4 EGFR LDAF1 MAT2A CKB CCT4 SLC25A13 NRBP1 PLAA TNPO1 RFC2 XPO1 BASP1 USP9X CORO1C MRPL3 RCC2 S100A4 CUL1 DSTN ECE1 TRAF6 WDR6 ATL3 PTBP1 IPO9 MRPS14 TBC1D24 MTAP TAP2 AP2S1 PIP4P1 ANKS1A IST1 BKGD DYNC1LI1 CYFIP2 NUCLEOLIN PAIP1 RETSAT OSBP ITGAV NOCT LRRC1 CSE1L TAF15 VTA1 PSMC2 DNAJC7 CLIC4 ABCC1 NCAPG HEXIM1 AP1G1 ARHGEF7 GNB1 EHD4 RPL26L1 KPNA6 CIAO1 BPNT1 PLPP2 HUWE1 PFDN4 EIF2S1 PSMD6 IDH1 CUL5 PRDX2 GFUS EIF3E PRDX4 RAP2B TAOK1 DARS1 RPL12 UPF2 RAP1GDS1 XRCC5 COG3 HK2 ADSS2 OTUB1 FAS NIPSNAP1 ACTN4 SLC35F2 EEF2 IPO5 TMEM165 TFG NIBAN1 CTCF GFPT2 STAT1 ACOT11 TBC1D17 RPTOR PEF1 PITPNA PGAM1 PTK7 MPP7 OSBPL3 USP5 MRPS22 SLC25A5 AP2M1 IKBKG NSDHL PDLIM5 EFHD2 MAP4K4 USP10 PAPSS1 PRPSAP1 SCFD1 CAD ASMTL RPN1 ELP3 CUL4B SURF4 RUVBL1 RNPEP UCHL5 RPL24 ISOC2 YWHAG SEPTIN10 RPS13 ATP5PB KRAS RDX LRBA ARPC3 HSPA5 TOMM34 SNX17 RRBP1 HECTD1 ERO1A TWF2 RNH1 ARF4 OPTN DBNL SEC23B VAT1 DDX5 GAK ARCN1 ISYNA1 CCT6A HNRNPK TBC1D9B PPP2R1A ATP13A1 TARS1 LDHB SBDS CCT8 MALT1 CALCOCO2 EIF6 SLC2A1 SNTB2 ITGA6 PSMA3 EIF3H S100A14 YBX1 PTPRA RPS12 MRPL24 BAG2 AKAP12 PPP1R13L DHCR7 NRDC TBK1 FAM133B RAP1A MCCC1 RPL36 STUB1 AKAP11 PAPSS2 MBOAT7 VSNL1 TOP1 HLA-B ESYT1 MCM5 B2M ATP2B4 STT3A CAMK2D COX17 NUDT5 RAB3GAP2 CCT7 RIN1 HIP1R TRAF7 MMS19 RPS25 PTPRF CALD1 ITPRID2 NT5C2 RANBP1 TACC1 GNA11 VPS29 CKAP5 MYL6 TMEM33 SLC20A2 EIF2S2 AP1B1 SLC16A3 CYB5R3 GNE VPS4B SPAG9 RABGAP1 NAGK GNAI2 RAD23A LPP GDF15 UBE3A GOLGB1 PSMC5 PI4KA PRKAA1 UQCRC2 HSD17B4 ABHD10 MAT2B S100A16 DNAJC5 LIMA1 PPA1 DCUN1D3 UPF1 LBR EIF4A2 DHX30 PGK1 PRKAR1B ILF3 HSPA4L TRIM4 BAG3 SRPRB USO1 APMAP PYCR3 GNPAT TRIM65 IGF2R SUMF2 RIGI PRKCD CTSD PSMG2 CLTA THRAP3 EML4 USP33 FAT1 NUP160 PEBP1 BCLAF1 DDX6 AP2A1 SORD ACSL5 USP19 ROCK1 SNX2 SLC39A10 EHD1 GNAQ PPP5C AIMP2 REEP4 STXBP3 TBL2 TES COPB1 CCT2 DNMBP PSMD3 GCLM COPA TTC7B EIF3L NSFL1C PDCD6IP TRIOBP TRIP10 SMG1 VARS1 DDB2 DCTN4 HSP90B1 DBN1 VBP1 VPS4A GLB1 PSME1 SERPINH1 MCM2 OAT CTSB TPD52L2 RRAS MYADM HERC1 DHX9 PODXL BIRC6 GALE DLG1 HNRNPUL1 ATP5F1C RAB6B PLCB3 NUMA1 PSMC1 ADAM10 TRIP13 ACTR2 GIPC1 ARHGAP29 OGFR HNRNPH1 GTF2I ADSL PSMD5 EPRS1 CD9 CISD2 MTHFD1 EPB41L5 CYP4F11 RAB8A PFN2 PRPS2 HNRNPA3 TGM2 PRKAR1A KLC2 UQCR10 TNIP1 SPINT2 RAB8B PAICS ARF6 KARS1 RPL29 DERA HERC2 PACSIN2 UGP2 SRP68 NCLN DOCK7 TPP1 CUL2 A2M NTSR1 VCPIP1 KRT18 DDX18 RAB1B AAAS PEX11B EXOC8 CTDSPL HLA-C TM9SF2 SRPRA PBXIP1 RNMT GBF1 DCTPP1 SNRNP70 SNX6 RPS15 EBNA1BP2 AGL CHPF CCT5 ATP2C1 GAA RRAS2 PRPF38A PRDX3 ACSL3 RAB3A DDX54 ADAM15 EEF1G MVP BLVRB RAB35 SEC24C SMC4 EPHX1 MFF PIK3C3 SEC61A1 MAPK1 GBE1 SSRP1 PIP4K2C PSMD14 EIF3F CHD4 HM13 RB1CC1 NOP10 NONO TMED10 ZDHHC5 LYN CCNY TLCD1 RAC3 RHOG VPS13C ATG9A GPI ATXN2L OSMR PSMB2 PDE12 TJP1 RCC1 ATP2A2 SYNGR2 PSMD13 CNOT1 SFPQ SNX1 WDR82 TRIM32 SEC31A MAN1B1 CTNNB1 PPP2R5D KYAT3 HADHA SLC30A7 PTGES3 RAB5A ATP1A1 FH DIAPH1 RAB25 UTRN LRRC59 WDR1 ACACA UQCRC1 AHNAK2 EBP TARDBP WDR48 DEK MAP4 DDX23 NQO1 CSNK1A1 RAB21 ATP6V1C1 SMYD3 AIFM2 VPS28 NAT10 RAD23B COPE SLC38A5 YES1 DDX21 PRDX5 SLC6A6 SNAP23 CHORDC1 NHP2 GPRIN1 ACP1 ACLY ACO1 RPS18 TNFRSF10B METAP1 PPAT SCRIB PCBP1 PSMA1 ZC3H4 PELO ADO PRMT5 NCKAP1 FDXR FAU RPS5 SCAMP1 FKBP15 CUL3 NDUFA10 PDHB DDB1 MCM7 MAGI1 SPINT1 MSH2 GAPVD1 DDX46 SEC22B ACOT8 ERMP1 RPL10 HNRNPM TCOF1 SLC30A1 S100A6 PIP4K2A PSMC4 HSPH1 MAP1S SORL1 CLIC1 ITGB4 TMED9 CAPZA1 PRKCI LLGL1 NCKIPSD CFL1 PARP4 DNAJC10 CNP KIAA1671 CALR FASN KPNA2 SEPTIN7 ABCF1 CALU NT5E PDIA5 TIMM44 UBA1 ARL1 AXL UBA6 DPM1 TXLNG NUP93 TRAF2 EDF1 KIF5B MATR3 DNAJB1 PFKL ASPH CS RRM1 RAB5C GLO1 KPNA3 UAP1 PPFIA1 ATP1B1 FARP1 MYG1 TBC1D15 SLC25A3 NDRG1 MSN PPFIBP1 DNM1L CORO1B TAX1BP1 MAP7D1 COPS2 GSR CSTB SRC GPX8 PLD3 PSMD9 DNAJC3 NPC1 PKM GPS1 PSMD10 DNM2 GSTO1 PCCB RTRAF MRPL15 HNRNPAB COG5 SAFB SRRT ARHGDIA BUB3 EIF4G2 SEC11A PSMC3 OSBPL8 GNAI3 EFR3A SLC35B2 EEF1D EPS8 ANKFY1 TXNRD1 RPS20 PSMD2 STAT3 PDAP1 RAB43 XPO5 EIF4E2 CLCN7 PSMB7 CPT1A TNIK DPYSL2 P4HB N4BP1 YARS1 EIF3B HGS TSLIG3B OXSR1 SFXN1 UBR2 TNFAIP2 TRIM25 DNAJA2 MPZL1 MDH2 PRKD2 ARHGEF2 GLRX3 EHBP1L1 SPTLC2 CDK4 RDH11 MTDH PITPNB CDC42BPB NCAPD2 PSMA5 CANX FAM120A GNA13 DCXR PA2G4 PTPN12 RAP1B MPRIP PBK CIAPIN1 RO60 UMPS LSR NOB1 GRB2 HNRNPL EIF5B PI4K2A PRPF40A PSMD1 SRI DLAT TUBB3 RAB12 PMM2 FARP2 ARHGAP1 FKBP4 SAMHD1 G6PD MT-ND4 TTLL12 RAC1 DHX29 ABCF3 ACTR3 ABCC2 LASP1 CLPTM1 TPP2 EDC3 FBXO2 IQGAP1 RBM25 RPL31 MYO1C RFTN1 COX4I1 SERPINB9 EIF3G TCP1 IDE STIP1 ARL8B FDPS ARF5 CCND1 YTHDF3 DCTN2 PHLDA2 ABCE1 AP3B1 OGA NARS1 MRPS16 RNF31 NPEPPS PYGB CHM BCAP31 ETF1 EIF2AK2 IPO4 NUDT21 DERL1 SLC1A5 ZFR SLC5A6 HSPD1 LARP4 HSPA12A TNPO2 DHX32 TMEM63B FUBP1 ANXA6 SMS VCL FBL STK11IP CSK VANGL1 EPB41L1 LMAN2 VPS35 ARHGEF1 PRDX6 BZW1 SLC16A1 HARS1 PDIA3 TCERG1 AP2B1 IPO7 PRMT1 SLC12A2 PRKAG1 KLC1 ARFIP2 TRA2B NHLRC2 ATP6V0A1 SLC29A1 EIF4A3 CAND1 RPL22L1 BLMH GTSF1 TNPO3 HDLBP SPTBN1 TXNL1 PDLIM4 PSME2 TEX264 TRIM47 DNMT1 NACA SLTM CLCN3 DNAJC2 KCTD3 NMD3 FARSB SDC4 SLC7A1 SERPINB6 PHGDH PYCR1 SLC25A24 RAB14 AIMP1 ANLN MACF1 ENDOD1 TUBB RFC5 CHUK RDH13 ISG15 PCM1 PSMD11 PLCG2 CNN2 RPS6KA1 TSR1 SYNCRIP PGLS RUVBL2 RARS1 ARIH1 UBE2M RRM2 ILK POLR2B AHSA1 PIGT AFG3L2 MCM3 CTU1 PRKDC VAMP7 AGPS NSF OCIAD1 ITM2C RTN4 SHTN1 MRPS18A MAP2K1 RPS7 ATP1B3 PKP3 SCD VPS16 BAIAP2 INF2 MDH1 ITCH RFC4 MLKL DDX17 RIPK2 MTHFD1L FLII HNRNPA0 FEN1 PSMB6 APP TSN PGRMC1 USP7 RAB3GAP1 CRKL CACYBP MID1 ERBB2 KANK2 GNAI1 KIFBP NMT1 UGCG FXR2 OAS3 PDXK ZC3HAV1 LMAN1 CARS1 DAD1 MARCKS PGP SPCS3 MLEC ATXN10 SLC4A7 SLC38A2 DKC1 SND1 SFN PPME1 PLK1 APOBEC3F CSDE1 LRPPRC HAT1 PCCA NOP56 USP15 PFKM GDA TBC1D2 SPTAN1 NHERF2 PTPN23 PAFAH1B1 SUPT16H MAPRE1 CYB5B IRS2 ATL2 KIDINS220 PSMD8 ABCF2 ZDHHC13 SRGAP2 TJP2 OPA1 NUP155 TBCD HMGA1 M6PR PDIA6 HPRT1 SNX27 EPS8L2 PDLIM7 ANO1 RALA S100A10 RAB13 FTL SLC25A11 NDUFA9 ZNF185 ATP6V1A RAB2A SLC12A7 IKBKB C1orf35 CALCOCO1 SRPK1 COG4 PTPN11 FUS GNAS PDE8A ASNS FERMT1 PNPLA2 HNRNPD AIP HCFC1 ESPN SRP72 DCBLD2 ACOT7 GNL1 NT5DC1 UGDH SNX18 AIFM1 USP8 HSD17B11 NSUN2 SNRPD3 GOT1 GPC4 METAP2 ACTN1 TMX1 ROCK2 EPB41L2 KEAP1 HDHD5 LANCL2 H1-10 SERBP1 S100A11 LYPLA2 UBR4 GGCT

Column: 41467_2025_60857_MOESM4_ESM.xlsx-lumen_p62_proxitome_trisomy3-unique_HGNC_gene_names_proxitome; 41467_2025_60857_MOESM4_ESM.xlsx-lumen_p62_proxitome_tetrasomy5-unique_HGNC_gene_names_proxitome
Genes (1472): S100A14 PPIB DEK PEF1 HERC1 VASP XRCC5 IDH1 BCAP31 UPF2 LONP1 YBX1 EPB41 STUB1 TM9SF3 NTSR1 RPIA SUPT16H RPL36 NEDD4L SEC23A KIDINS220 CCT3 FDFT1 MYADM HMGB2 TRIM32 EPB41L1 GAA PSMA2 P4HB TTC7B GBE1 EIF3L RAP1A COG3 UMPS GLB1 ATP6AP2 PC RANGAP1 WDR1 GOLGB1 SMS DHCR24 COX17 HNRNPA0 EPS8 SNX27 DNAJC2 TIMM44 RPTOR PDIA6 TUBB3 LRRC1 PSMD12 MDH1 TCERG1 HEXIM1 SMC2 CBL DERA RAB3D GFPT1 TMEM63B RHOBTB3 RAB43 SEPTIN11 SEC31A MYL6 PIP4K2C PPP2R1A ATL2 IDE PRPS1 PAICS SLC38A1 SFPQ SERPINB6 TCOF1 CAB39 ERO1A HNRNPUL2 TBCB ARHGEF7 CCPG1 GNL1 VPS4B PDAP1 GLUL UQCR10 IPO5 PDHA1 CHORDC1 AAAS PSMD8 NUB1 DCXR RRAS MYO1C GFPT2 LSR UNC45A A2M HLA-A TARDBP INSR ISYNA1 ATP2B1 SCD PDIA3 PPM1G PRDX3 PYCR3 AMPD2 RFC2 ERRFI1 PSME2 TRIM65 RRBP1 PRDX2 TYMS PIP5K1A SEC11A STK11IP DPM1 CTSZ TUBB2A GNL3 SNX18 PEBP1 NUCLEOLIN NHERF2 RRM2 RAC1 MBOAT7 PSMC5 SKP1 PRKCI USP8 RAP1B SLC25A22 HAT1 DYNLL1 CMBL TBC1D9B UTRN SRPK1 RTRAF CKB GIT1 PRKCA RPS5 UBE3C GCN1 SRP72 AP3B1 BCLAF1 ENDOD1 SEC23B PSMD11 TMPO MLKL DIAPH1 RPS13 ASPH CHUK PSAT1 FAU GGCT LETMD1 GEMIN4 STEAP2 TRIM47 XPO7 RPS25 STT3A PSMC2 NSF TRIP13 PGLS UBA1 HNRNPLL TXLNG PKM MAGT1 CSE1L MAP1S HGS VSNL1 ESYT2 AFG3L2 SNX9 SND1 PAIP1 ECE1 RPS6KA1 LYPLA2 TXNRD1 GPC1 RCN1 EWSR1 TRA2B VPS29 GYS1 TWF2 PREP MRPL24 BKGD RPL10 HMGB1 FAM91A1 UPF1 FARP1 MAP4 RNPEP LGALS8 PSME1 RUVBL2 SEC24A GPAA1 PRKD2 GTSF1 CTSD SRGAP2 PTPRF METAP2 MELTF RPS7 MYO1B ZNF185 UQCRC1 CLIC4 HSPA5 CCND1 ANO1 CUL1 OAS3 RBMX PSMD13 LMAN2L GAPVD1 KPNB1 LRCH3 XPO5 CSTB EGFR OTUB1 PRKAA1 SERPINB5 NSUN2 RHOG TAF15 S100A4 MID1 IKBKB RGPD3 CTDSPL ABCF3 PSMA3 FAM120A AP3M1 OCIAD1 ARHGEF2 PPAT USP33 GPX8 IDH3A IGF2BP2 HUWE1 SCAMP3 ABCF1 RAP2B NACA XPO1 APIP SUB1 H1-10 HNRNPR SAR1A RIPK2 TPP1 GCLM TTLL12 CAST RPS15 EPHX1 NHSL3 PSMD2 NIPSNAP1 G3BP1 EIF3A NUDT21 MCM3 SLC16A3 AHCYL1 MCM7 RAB38 CSNK2B EHD1 ARIH1 OSBPL3 UBA5 OGA LYAR CD63 DNAJA2 CSNK1G2 HSPA1B HMOX2 LIMA1 HSPA12A DKC1 ATP5F1B MFF ADAM9 RAB11B TBC1D4 STIP1 DCTN1 GDI2 FAT1 BLVRB SNX2 RHOF HADHA CALU PSMC4 DAGLB HNRNPUL1 TBC1D10B OAT GTF3C3 RAB8A CYB5B UBE3A USP7 NDRG1 TBC1D15 FLNA ZDHHC13 NPC1 CSNK2A2 PALLD NRBP1 SERPINB1 TCP1 NONO PAPSS2 GPS1 SNX17 OXSR1 PDCD6 PLS3 SLC35B2 EIF3I MFN2 ACSL3 PRKACB TNFRSF10B ABCF2 ARFIP1 TAX1BP1 FAM133B PDCD5 PDP1 SFXN1 CLPTM1 GFUS YTHDF2 PPFIA1 DNAJC10 ETF1 RAB1B SH3BP4 RAB18 NOP10 ERBIN KPNA2 ADSL ANKFY1 DNMBP ZDHHC5 MAPK9 TRIOBP ACOT11 AIFM1 PRMT3 NAMPT PFKP FSCN1 EDC3 RPL12 ATAD3A EXOC5 PEX11B FARSB RAB3B RPS17 PTBP1 BZW1 PRDX4 ABCC4 CTNNB1 DYNC1LI1 EPB41L2 HCCS RPS18 CKAP4 NCAPH FUS NMT1 VPS13C SEPTIN9 DNM1L UBE2O TNPO2 ACO2 SMARCA5 STAT1 RAB6B DHX29 RAP1GDS1 UBE2M CSDE1 LPP TUBG2 HNRNPAB CEP55 FKBP4 DSG2 IARS1 ARL8B PIGT RNPS1 RPL22L1 RAB14 SLC12A7 RABGAP1 UBR2 PHGDH PDCD6IP DIS3 ITGB4 ERBB2 ABCE1 USP5 HSD17B4 SFN HM13 CCT8 CLIC1 CORO1C CDC50A NCKAP1 CALCOCO2 GDI1 DHX15 ATP1B3 TBC1D2 CD151 MSN RAB7A APMAP PBK EIF4H EPS8L2 MRPS5 ACTR3 CLCN7 TOR1AIP2 LLGL2 MAPK1 XRCC6 PRKCD S100A10 NT5E MTHFD2 CIAO1 ASS1 LARP1 PDXK SERBP1 TRAF2 AHNAK2 KLC2 IPO4 SLC25A3 FARP2 VTA1 EIF2AK2 CDK5 DYNC1H1 LARS1 TOP1 ITPRID2 PA2G4 S100A6 FKBP15 RAB2A CYC1 GET3 VPS16 OGFR AHSA1 ABCC1 GSK3B PGAM5 PPP3R1 RO60 RPS19 TRIP10 PPP2R2A PLCD1 PPID ACLY B2M MAGI1 MTDH ILF3 SLC25A13 APEH BZW2 SLC38A5 CDC37 MRPL47 MCM4 CISD2 PBXIP1 RPS27L ADO DNAJC7 GPI FH UQCRC2 LASP1 CALM2 RNF31 RAB8B CALR MAGEB1 EHHADH NCAPD2 HADHB SLC25A6 SMYD3 VDAC1 MRPL44 KYAT3 YARS1 EIF3E PITPNA HNRNPH1 ACOT8 EIF4B KLC1 EHD4 G6PD VANGL1 SCPEP1 PSMD1 PFKM CALCOCO1 SLC12A4 EEF1D MPZL1 BAIAP2 ILK ACTR2 ARL6IP4 SEPTIN10 PGRMC1 DHX9 ALDH18A1 OPTN CTNNA1 RPLP0 SNRPN OSBPL8 CUL4B ITCH CTSB SERPINB9 ACTN1 PABPC1 PYGL ARHGAP29 NUDCD1 RFC4 IPO9 CHD4 KEAP1 BASP1 WDR6 NSUN5 DDX3X RAB6A EIF2A RPL31 RAB25 CLTC HP1BP3 ARHGAP18 TBC1D24 MCM6 HIP1R AP2S1 DDX18 SPTLC2 SPCS3 TK1 NCAPG CNP TRIM72 PSMD10 CTNNAL1 RPS29 USP14 EBNA1BP2 EDF1 PYGB HPCAL1 PKP3 YES1 APOBEC3F SRPRB TAP2 CARS1 SYNGR2 DOCK9 PAK2 PSMC6 DCUN1D3 SRI RHEB ZC3HAV1 SPTAN1 EIF4A3 SPINT1 DDX5 MCCC1 PSMB6 DOCK5 RPL30 MAP2K3 ATP2A2 PTPN1 FKBP5 LGALS1 TBC1D17 GOT1 SCRIB TARS1 KANK2 HNRNPC NOP56 TSG101 AARS1 MAT2B HARS1 ATG7 PGK1 RAB3GAP1 TNFAIP2 TSLIG3B SLC38A2 GPC4 AGL ERGIC3 PIK3R4 DNAJC5 CAPNS1 MAN1B1 EIF5 TGM2 GNA11 LRPPRC RAB35 MACF1 ELAVL1 PHLDA2 NEK9 DHX32 THRAP3 MRPL16 TES RPS12 CYFIP2 FXR1 DHX30 CUL3 CFL1 SCAMP1 DLG1 DCTPP1 GTPBP4 AFDN MSH2 DCK CANX KIF11 CUL2 SLTM LDAF1 PTK7 EBP FLII HNRNPM HSP90B1 DDX21 TMED10 CLTA EIF4A2 DAD1 PDLIM5 GSTP1 PPME1 PDXDC1 EEF1A2 KPNA6 CTNND1 SRRM1 STXBP2 VPS4A TNIK RRAGD TMX1 NIBAN1 YWHAH DERL1 BAIAP2L1 BAG2 MAP2K2 NRDC NT5C2 HNRNPU C1orf35 ELP1 RIGI AP1B1 TOMM34 RAC3 CCDC50 DDX24 DPYSL2 HSPH1 HDHD5 TNPO3 SEC61A1 TUBA1C RAB3GAP2 AP3D1 YWHAB TMEM33 CAPN2 HSPA4L CNN2 PRDX5 PKP2 PRPF40A INF2 MAP7D1 SMC4 TSLIG3A COPS2 SLC12A2 GNA13 ACOT7 MAN1A1 ACTR1A RFTN1 GABARAPL2 FDPS COG5 SPCS2 TRIM28 STAT3 LYN TBCD ARHGEF1 MYO1D ASMTL BAG3 COX4I1 BIRC6 KHDRBS1 COPS4 TBK1 ITGAV STRAP ARL1 UBE2D2 GLO1 SLC35F2 THOC2 PLD2 NUMA1 TMEM165 MT-ND4 TSN MATR3 MET PPP1CA APRT ITGA6 APP PCM1 AIFM2 TFG PDHB CS PRMT5 SNRPD3 AGPS RUFY1 HLA-C TRIM4 CIAPIN1 SNRPD1 PLCG2 TTC1 DDX20 KIAA1671 CAP1 FTH1 RANBP1 SPAG9 OPA1 EPRS1 DNAJC13 XRN2 RCC2 G3BP2 VPS26A NOTCH1 PACSIN2 HSD17B11 RAD23A TNIP1 PES1 CALD1 SLC25A24 PAFAH1B1 PTGES3 NQO1 RPN2 CCT2 FBL MPRIP EPB41L5 PPP1CB DDX1 PGP ARF6 PRKACA ARPC4 PPP6C DCBLD2 GPRC5A EFHD2 SRP68 VPS35 CCT4 USP19 PGRMC2 GNPDA1 SLC30A1 MYO6 SNX6 TPP2 BAG6 CDC42 CCDC6 EIF4G2 SSRP1 MYH9 PGAM1 UAP1 TJP2 NOB1 UGDH PPA1 APOB CYP51A1 ELP3 CASK TMEM87A FN3KRP PEDS1-UBE2V1 NCLN LANCL2 TMED9 MAPRE1 CDK4 RRAGB GDA GNPAT CRKL CCT5 RAB13 PLOD1 TELO2 M6PR KHSRP CLCN3 PDLIM7 SLC39A10 EIF3F RPS20 EIF3K ABCC2 MAT2A PDIA4 VCL SLC20A1 CDK1 AIP YWHAE PIGK ECPAS GANAB HSPA4 ATP6V0A1 ATIC LPCAT1 MGST1 FDXR EPHA2 LDHB KARS1 NAP1L1 CD2AP THOP1 SRM EIF3B BPNT1 IKBKG NOCT SDC4 RETSAT RDX CAV2 PELO IST1 SRC HPRT1 VCPIP1 MARCKSL1 CHPF GSTK1 COG4 DDB1 PMM2 STXBP3 TUBB PRKDC TALDO1 OLA1 S100A16 FERMT1 HMGA1 FTL RARS1 ADH5 ACTN4 PFDN4 CARM1 COPB1 CSNK2A1 RAB9A STX7 GSPT1 ACP1 LMAN1 EDC4 CSNK1A1 CDC42BPB ATP2B4 USP10 TLN1 ERGIC1 UQCRFS1 MRPS22 KCTD3 MVP LMAN2 GRB2 PRDX6 SNX1 TCF25 ZC3H4 PPP1R12A APOBEC3B RPL26L1 SUMO2 PSMC3 PURA DPYSL3 PIP4P1 EIF4E2 METAP1 KIF5B CAD OGT CYFIP1 HECTD1 DDX54 PI4KA DDX6 GLG1 ARHGAP1 VARS1 LRRC59 OSMR CYP4F11 CKAP5 RALA TBC1D10A MCM2 GSR HK2 PSMD3 CORO1B ACOX1 RECQL ATP2C1 NSFL1C ZFR SLC30A7 FEN1 IGF2R FASN SMG1 RPL29 PLPP2 ADAM10 VAMP7 LRRC47 GTF2I SLC20A2 ARFIP2 UBR4 PDLIM4 HDAC1 EIF3D RDH13 CSNK1E EIF2S3 NMD3 MAGEB2 CLINT1 PRKAG1 CAPRIN1 NFKB1 MRPS14 NAGK TMEM43 DDX19A MAP4K4 SLC16A1 GBF1 TRAP1 HNRNPL AP2A1 GNAI3 HNRNPK GIPC1 SPINT2 TRIP12 SLC7A1 ATP6V1A SLC2A1 TLCD1 PTPN12 ARF1 LSM14A TM9SF2 ACO1 PDE12 EIF3C LRRFIP1 N4BP1 MARCKS EZR VAPA ESYT1 RAB10 SEPTIN7 RPL38 RBM14 MRPL43 TPT1 PSMD7 MAP1LC3B VPS18 AKAP12 PRKAR1A CDC27 RPL24 RSL1D1 UGCG NDUFA9 DDX23 NFKB2 ANKS1A ISOC2 TEX264 MRPS16 SPTBN1 HNRNPA3 GDF15 TRIP6 FXR2 HCFC1 DISC1 SRPRA RAB12 PDIA5 ATP5MG PSMB7 GAR1 PLD3 RNMT CACYBP ACTA1 SPRY4 ITM2C TSR1 MRPL15 TRAF6 CNNM3 GLUD1 ATXN2L GPRIN1 PTPN23 CD44 LDLR RAB21 TRAF7 ST13 LUC7L2 ARHGDIA TUFM ASNS EML4 CTU1 TMEM161A COPG1 AP2B1 SHTN1 NHP2 CTCF PODXL FBXO2 DCTN2 BECN1 ESD PRPS2 MTHFD1L KIFBP SORD AGPAT5 MMS19 TXNDC5 SLC25A1 RPS10 MLEC PIK3C3 STT3B HDLBP ARF4 MYG1 DCTN4 ELOVL5 DHCR7 ATG9A RNH1 EIF2S2 GART CCT7 ISG15 RAB3A VBP1 WDR82 AP2M1 RAB5A PSMG2 BLMH TNPO1 SBDS VAT1 PLXNB2 HYOU1 GAK GNE ATP6V1C1 UBE2N GALE XPNPEP1 CD9 YTHDF3 ACSL5 SYNCRIP RAP2C MTHFD1 SLC7A5 RAB1A MDH2 UBQLN1 PPFIBP1 IRS2 DNM2 PTPRA PPP2R5E POLR2B CNN3 CHM GNAS GNAI1 PSMA1 CCT6A NOSIP EIF3G DBNL FAS SEC24C MAP1B USP15 LLGL1 ATP11A ZYX SLC25A11 RCC1 P4HA2 FUBP1 ATP13A1 EPCAM LSS PSMD9 PSMD14 EFR3A DDB2 LAP3 UBA6 SUMF2 PCBP1 PSMD5 COPE YWHAQ SLC25A10 PI4K2A ERMP1 COPA KRT18 CUL5 S100A11 NAT10 RFC5 GNB2 HNRNPA1 TRIM21 REEP4 ANLN PLCB3 ATL3 ILF2 PCCA TPI1 UCHL5 ROCK2 PPP5C ATP5PB SLC1A5 SAFB PARP1 DNMT1 PARP4 SNRNP70 AIMP1 PRPF38A PRPF19 UGP2 PABPC4 ERGIC2 RAD23B RDH11 USO1 CAMK2D SURF4 WARS1 RRAS2 DARS1 ADAM15 BUB3 PFKL DNAJC3 SPTLC1 KRAS EIF3H ARPC3 TXNL1 EEF2 TACC1 ACACA CAPZB NPEPPS RRM1 SNAP23 PDE8A PGD BLVRA TBCE MALT1 EIF5B NUP155 ATXN10 NUP93 GNAQ PAPSS1 CPT1A RAN SLC6A6 SCFD1 CPD PPP2R5D GPHN NARS1 AKAP11 KDELR1 PFN2 YWHAG EIF5A AXL EXOC8 ALDH1A3 NUDC DSTN KPNA3 PYCR1 NME1 ARF5 WDR48 USP9X DNAJB1 PLAA ANXA6 SLC7A11 NUDT5 EIF2S1 PTPN11 LARP4 RIN1 PSMA5 HERC2 CCNY DBN1 SUGT1 AIMP2 EIF4G1 HNRNPF RB1CC1 DDX46 SHMT1 SLC25A5 DOCK7 NSDHL ROCK1 CSK SEC23IP PATJ PLCD3 NCOA4 TNFRSF10A AP1G1 PITPNB ACVR1 CSNK1G3 LBR PCMT1 TRA2A MRPL3 ARCN1 CAND1 GAN ATP5F1C TRIM25 NLRP2 PRPSAP1 SORL1 DDOST PIP4K2A RELA BOLA2 NDUFA10 MRPS18A MPP7 GNAI2 SLC29A1 SLC4A7 RUVBL1 EIF6 RPN1 RAB5C ATP1B1 SEC22B CNOT1 PCCB MRPS2 LRBA IMMT HSPA9 EHBP1L1 MCM5 TAOK1 SAMHD1 EEF1G ABHD10 SDCBP ADSS2 IQGAP1 DLAT SQSTM1 GLRX3 SCARB1 MAP2K1 TPM3 SNTB2 RHOA HNRNPD ATP1A1 HLA-B NCKIPSD PRMT1 SERPINH1 PPP1R13L RBM25 TJP1 ACSL4 NUP160 TBL2 NHLRC2 PNPLA2 PSMD6 CTTN PSMA4 PLK1 STK39 SLC5A6 ESPN NT5DC1 DDX17 PSMB2 RAC2 VPS28 TPD52L2 SRRT PRKAR1B TAGLN2 CYB5R3 SH2D4A HSPD1 MTAP GEMIN5 RTN4 CAPZA1 ACAT1 PSMC1 GSTO1 OSBP GNB1 IPO7 GMPS

Column: 41467_2025_60857_MOESM4_ESM.xlsx-lumen_p62_proxitome_trisomy3-Ensembl_gene_ids
Genes (859): MTMR1 NME3 SELENOI TOP2B UBE2D3 POLR2A SRP9 TXLNA VIPAS39 ABI2 EGFR FLNA KPNA3 FOXK1 HNRNPR SLC16A3 RELA MKI67 ACTB ULK1 MAOA VCL EXOSC9 STX18 PTGES TOP3B NIPSNAP2 NUP107 PTPN12 MCM5 SRSF6 SEC13 FAU RPL32 PRKAR2A PFKM PEX1 CAPZA2 SLC27A2 PSMC3 CYP24A1 PRPF3 PDHB S100A4 EHHADH DAD1 SNRPD1 TSC2 HNRNPC ALAS1 HLTF ITGA6 ATG7 OGA PSMB4 MAP4 FTL DKC1 PAPSS1 QARS1 HSPA13 RHOG TSFM RTF2 CBX4 AKAP12 ZNF207 SCO1 DLAT GCA XPO4 TTI1 SACK1D PDPK1 RRP8 WFS1 SEC24C CAPZA1 RPS26 PLOD1 RPL18A ATP2B4 XPO1 WDR1 ARL1 CDK9 BZW2 MSN CHTF18 KPNA2 PSME2 U2AF2 CLCN7 EHMT1 MRPS11 CALCOCO2 GLRX3 LYPLA2 APRT PSMA5 ACOT7 MAEA CASP8 HEXIM1 MED14 YIPF4 HADH KIF11 CAMK2D SHMT1 RPL13 SLC35A3 RELB ARHGEF1 WARS1 MFAP1 TYMS UACA IMPDH2 HTATSF1 EPS8 NDUFA8 UBA1 RAB3B HLA-C SRP14 RPL27 SMCHD1 ITGA3 MAN1A2 TOMM70 COX5B WDR36 CMPK1 KRAS RACK1 ARL3 STK10 RPS5 CHUK SUPT5H FOXK2 ANXA3 PSMA4 SUCLA2 SF3B1 PDIA4 RHOA HAX1 SBDS HADHB CTSB PCCA HMGB1 ELP1 NDUFB10 PATJ PAICS RAB29 IDH1 RAB25 PPIG CDIPT RPS2 TOMM40 PLPBP PFDN4 PYGL GPC4 SMC2 VAMP7 RAB3A TARS1 IVD VPS45 GTF2F2 GOLGA3 UBE2H LMNB1 USP11 PLEKHG3 CNP IGSF3 DNAJB6 ARAP3 CPSF1 RPL10A RPS27L NACA AQR MRPL4 DNMT1 ANXA7 STAMBP VPS26A SMNDC1 NR2F1 TMED10 PDAP1 ADH5 TMEM131L CDH3 IMMT GLS PEX14 HADHA RABGGTB RPL31 MAP2K4 SNRNP200 BCAS2 RAD54B EXOSC10 ORC2 GNAS LONP1 MOCS3 FECH CALR CCT3 TMF1 GCLC PSMD2 DPM1 CYC1 TCERG1 HELLS PUM2 RPL7 ILF3 DDX10 PVR HMGA2 HJURP NFATC1 PSMA6 TRA2B TRAF2 ABCB6 MICU1 KDM1A MAP3K7 NDUFS2 PCCB PTBP3 HDLBP CDC42 RBBP4 PTBP1 ATP5PD RAB3D HGS FBXO21 FLII ELMO3 YWHAZ TKT MAN1A1 PRPF40A MAPK3 TUBB4B RCN2 PLOD3 USP8 API5 CD151 NQO1 TOR1B TNIP1 MGST3 AP2B1 PXN MCM2 POLR2H PDHX URB1 MED17 CYB5R3 EPRS1 PSMC2 TOP2A HARS2 TXNDC12 AHNAK RPP38 MSH2 ZC3H11A TBL3 WDR87 RPL34 CLTA DDX5 VPS29 RPN2 TUBA4A L2HGDH RFC2 AP2M1 AP2S1 SPTLC2 MPHOSPH10 SLC39A11 IDH3A ENAH NDUFS3 CBX1 RTCA TPT1 ABCD3 CIAPIN1 GAK HSPA9 MTPN TLE4 HNRNPLL TOPBP1 GTF3C1 GPC1 METAP2 KMT2A MCM3 PI4KA ICMT ARF4 TUFM RPL19 ACTR1B CHM RFC3 ELOVL7 BLMH PTDSS1 ITGA2 RBM15 OGT RAB5A GCLM GOT2 CRKL OLA1 H1-2 IKBKB ACADS CTSC DNAJC13 RAE1 AKAP17A TMEM11 PC RPN1 FKBP5 TBL2 PTPN6 ADAR ATP1B3 ACTG1 PRMT5 RBM3 UQCRQ EML3 CS BLM BUD31 DUT LLGL1 GABARAPL2 ARFGAP2 NME1 APEX1 NPM3 PPIB MTA3 ZNF768 PRDX4 DCAF13 PRKCD UBE4B RPL14 GDI2 PTK7 RANBP6 AURKA SEC24D SUB1 JAK1 ACSF2 TPM3 RANBP10 CDC34 LANCL1 G3BP1 HSPA14 RPL22L1 KIF20A NUP98 SC5D LGALS3BP NOP2 POLR1A SPTLC1 MTHFD1L ABI1 DEGS1 PRKAR1A ACO1 CBL HNRNPDL UTP20 POLR1G PPL TRIM32 OXSR1 PKM POLR2B HINT1 BSG ACADSB RPS11 XPO7 FAT1 ZPR1 POLRMT RNPS1 TPM4 MTX2 SRPK2 TMEM201 LLGL2 CDH1 ACSL3 HMGCR EIF2B5 ARHGDIA GSR SLC37A4 YWHAH UBA5 NSA2 SYNGR2 RBM34 TTK CSNK2A2 ATP5MF DDX31 PGLS MMUT SART1 SRSF9 FDXR PSMD12 REEP5 NOP56 POLE ZFYVE1 NDC80 PLRG1 ZNF66 ABLIM1 RNGTT SNRPA FTH1 MMP14 SPAG9 PSMB1 ARL6IP5 UBXN6 DENR POLR1C CENPB NUP155 CIAO1 HNRNPA3 LGALS1 MRPS12 PLK1 ENDOD1 SLC25A12 PSMD8 PSMD4 TRAP1 IGF2R SSR4 ASS1 TK1 RRM1 GMPR2 KDM3A EBNA1BP2 ACTR1A AKAP13 TXNRD1 TWF1 CD44 FARS2 TXNL1 AP2A1 CYB5B HIP1R HNRNPA2B1 TJP3 YTHDC1 TKFC MAD2L1 GTF2H3 ALDH18A1 DLST ANXA6 SEC31A NUP160 CLK3 NDUFB6 CAD NDUFB3 CHAF1B RAP1A CDC42BPA TP53BP1 EIF6 MAP7 PRIM2 CTPS1 LETM1 NUDT21 RNMT EEF1A1 MTOR RAD23B MTHFD1 UHRF1 RPS24 ETFA DAP3 MFN2 ASPH USP3 SGPL1 FRMD5 SREBF1 MTCH1 BRAP CDC20 ATP1B1 RBBP7 EEF1G PRRC2C SLC4A2 MRPS33 YTHDF3 LSS SETDB1 LIG1 GABARAP NOTCH2 TACC1 TMA16 RPL21 FAM162A EIF3B MID1 PRMT3 PRPS2 CSRP1 SPRY4 PTRH2 PCYT2 ARPC1B PSMD7 GIPC1 RPS6KA5 CENPF MRPL22 SNRPF SNRPE EXOC5 AIMP1 TRIM28 TPR EEF2 METAP1 USP14 PSMA3 TEX2 TPD52L2 RPL37 POR DNAJB1 RPL18 CTNNB1 KDM2A NDUFA1 COX6C STAU1 TACC2 GET3 MDH2 GTSF1 PON2 EPPK1 NFKB1 IK DSTN NUP58 FRYL ORC5 H2AX STIM2 BAG4 FERMT2 CMSS1 VASP SLC25A11 RRP1 PTP4A2 SKI ADAM15 PPP1R8 RALB PUS1 EFR3A PTGES3 YBEY SRM AARS1 GATB TXN PSMD3 BET1 PITPNB YBX3 CDS2 MCM7 FXR2 PRKACB HIP1 EI24 SPINT1 SMARCA5 MAP2K7 ARHGAP1 AK4 EIF3G ARID1A SLC25A6 APOOL ACAT1 UBR5 ANK3 LGALS8 RNF213 AIP SP3 HMGA1 ARPC2 ROCK1 POLR2E AAK1 WASL AGL PPIH UBE2L3 MPST CKAP4 DHRS7B MACROH2A1 MRPL28 FH GSTO1 RIGI HELZ RPL5 COPS2 ZFP36L2 ITGB4 ATP5F1C SPG7 TSG101 RPS15 BPNT1 PURA SON MTMR4 SNX6 RGPD3 SPCS3 RHOBTB3 BCAR1 RPL39 USO1 PPIP5K2 PREP KDELR1 RAP2B CPD SLC25A4 RPA2 HSPA8 CAPN2 PIGG TCP1 MRPL58 ORC1 ATP5F1A GSN SEC61B SNRPB2 ZNF512 VPS11 VAV2 AIFM1 RTN3 CDC16 ATP5ME RPL6 AMPD2 CCNT1 ANXA5 PODXL MRPS9 INSR RPP30 UQCRFS1 SRSF11 NEMF PPP6C AP1G2 WDR4 SMAD4 CAST IMPDH1 PRKCSH DARS1 PLD2 NPM1 RFC4 CSTF1 STOM ETF1 DDX46 SEC24B VPS33B PHF6 PPP1CA MRPS23 GPS1 RRP9 CDC40 EXOC3 CRTAP STXBP3 TRAFD1 CNOT1 TRAPPC8 HNRNPH1 SEC24A PSME1 ARHGAP4 SLC67A1 MMP15 CRYBG1 PAPSS2 AHR HERC2 PLCG2 LDHB AKAP8 ABCD1 FUBP1 HSD17B7 CSE1L RPS3 PSMD1 RAC3 VTA1 GPX8 LYPLA1 ELOVL5 ITGAV CANX UBE2N PFKP FKBP4 KPNA6 NUP62 TRAM1 ATP5PB RPS13 PSMC5 NDUFS7 RBM5 IRF3 GTPBP1 LMAN1 HSD17B4 SVIL EIF4G2 ITGB5 CIP2A SERPINB5 CNOT2 MON2 ECPAS ETHE1 WASHC5 MCC PDCD6 GNAI1 PMPCA NPC1 ZC3H18 TOR1AIP1 COPA EHD1 HSPA4L SETD1A RPS15A CUL2 CCT4 HAUS5 BUD23 NDUFS1 IREB2 MTREX LAMP1 RSL1D1 AP1G1 CALD1 PELP1 PEX11B GEMIN4 CCT2 PRDX2 LMAN2 ASMTL HMGN4 ILF2 KAT7 ADAM9 PMPCB PRKCZ SEC22B UQCRC2 RPL10 COPE XRCC5 BCKDK SUN1 ANAPC5 HSP90AA1 MICOS13 ACSL4 RECQL4 RMND1 POLE2 CHAF1A POLG PTK2 YEATS4 IGF2BP2 CEBPZ
